Source: Rummagene, which extracts columns of genes from supplementary tables. Genes are given as human symbols even where the study used another organism, and not in the table's order.

Genes (16): ADGRL3, DIAPH3, FAM162A, FER, GAB2, GRAP2, HLA-DQB1, HPSE2, NTRK3, OPRM1, PDGFC, PGAM1, PRIM2, ROR1, SORCS1, SPTLC1
Column: ECAM2011-548358.nxml--Related_genes
Caption: major immune-response pathways. Other pathways are largely involved in metabolic processes and energy metabolism (**Table 3**)  Pathways derived from the genes located in the CNV flanks of a KDS familyFAM162ALPHN3PGAM1GRAP2HLA-DQB1SPTLC1PRIM2FERDIAPH3NTRK3PDGFCROR1GAB2SORCS1OPRM1HPSE2

Paper: PMC3136678
